Paper: PMC7185955
Gene lists read by software from the paper's tables and supplementary files (Rummagene). Names were converted to human gene symbols, whatever the organism studied; row order is not kept.

Column: dgaa165.nxml--Gene
Caption: 33 were technically validated by RT-qPCR using low-density array cards with the same samples (**Table 2**)  Targeted Gene Expression in Controls and Women With PCOS in Response to a Single Bout of Electroacupuncture (EA) and in Myotubes in Response to Electrical Pulse Stimulation (EPS)ATOH8AKAP13BCL3CCL2CCL8CLDN5CSDE1CYR61DENND2CDNAJB1DYRK2EHD1ERFEXOC4FAM110DFAM43AFBXO32GADD45BHMOX1ID2IFIT3KLF15KLF2LDLRMSX1MT2AOSBPL9PATJPDE4BPDGFBPLAUPLEKHO2PRINSPTGER4RARARFX7RYBPSLC2A3SORBS1SRXN1STAG3L3STRIP2TNFRSF1ATNRC6B
Genes (42): AKAP13, ATOH8, BCL3, CCL2, CCL8, CCN1, CLDN5, CSDE1, DENND2C, DNAJB1, DYRK2, EHD1, ERF, EXOC4, FAM110D, FAM43A, FBXO32, GADD45B, HMOX1, ID2, IFIT3, KLF15, KLF2, LDLR, MSX1, MT2A, OSBPL9, PATJ, PDE4B, PDGFB, PLAU, PLEKHO2, PTGER4, RARA, RFX7, RYBP, SLC2A3, SORBS1, SRXN1, STRIP2, TNFRSF1A, TNRC6B
